Paper: PMC5445610 (part 1 of 2)
Source: Rummagene, which extracts columns of genes from supplementary tables. Genes are given as human symbols even where the study used another organism, and not in the table's order.

Column: 41540_2017_5_MOESM5_ESM.xlsx-Sheet1-Table_S1_Differentially_expressed_genes_DEGs_in_tuberculosis_with_respect_to_healthy_controls_computed_after_normalisation_for_individual_datasets
Caption: the commonly enriched biological processes across these DEGs have been provided in Supplementary Table **S1**  Supplementary Table 1
Genes (600): ABCC3, ABLIM1, ACHE, ACR, ACTA2, ACYP1, ADCY3, ADGRG1, ADGRG3, ADGRG5, ADH1C, ADRB2, AIM2, AK1, AKAP1, ALOX12, ALOXE3, ALPG, ALPI, ALPP, ANKRD22, ANKRD33, ANPEP, ANXA3, AP1M2, APCS, APOE, AQP1, ARG1, ARHGEF16, ARHGEF18, ARL4C, ARMC6, ASB16, ASB2, ASGR2, ASPHD1, ATP1B2, ATP6V1G2, AXL, B3GNT6, BANK1, BATF2, BIRC3, BLK, BRD1, C1QB, C2, C4BPA, CA14, CABP5, CACNA1B, CACNG6, CARD11, CAVIN3, CBX7, CCL21, CCL24, CCR10, CCR7, CCT3, CD14, CD177, CD19, CD2, CD22, CD247, CD274, CD300LB, CD3D, CD3G, CD52, CD79A, CD81, CD8A, CD8B, CD96, CDC42EP1, CDC42EP4, CDK5R2, CDKN1C, CDSN, CEACAM1, CHPT1, CHRNB2, CHRNB3, CHST12, CLC, CLDN3, CLEC2D, CLEC4D, CLEC4E, CLPS, CLU, CMTM5, CNR2, CNTNAP1, COL27A1, COL6A3, CORT, CPB1, CPLX2, CRABP1, CRB3, CREB3L1, CREB5, CREG1, CRHR2, CRIP1, CRLF2, CRYBA4, CTF1, CTRB2, CXCR3, CYP11B1, CYP21A2, CYP26A1, CYP27A1, CYP2A13, CYP2S1, CYP2W1, CYP3A43, CYP8B1, DAAM2, DAB1, DDN, DEFA4, DENND11, DENND2A, DHRS9, DKC1, DMWD, DNAJC4, DNAJC5G, DNAL4, DND1, DPEP3, DUSP15, DUSP3, DUSP4, DYRK1B, DYRK2, DYSF, EEF1A1, EEIG1, EIF4G1, EMILIN1, EMILIN3, EMX1, EOMES, EPHX2, EPN2, EPN3, EPSTI1, ERN2, ESAM, ESRRB, EVL, EVPL, EVX1, F12, FAM20A, FAM20C, FAM47C, FAM78A, FANCE, FARP1, FBL, FBN3, FBXL16, FBXO2, FCER1G, FCGBP, FCMR, FECH, FGD1, FGF3, FIBCD1, FKBP8, FOXB1, FOXC2, FOXH1, FOXL1, FOXN1, FRMD1, FTHL17, G0S2, G6PC3, GAB2, GALNT14, GARRE1, GBP1, GBP5, GCN1, GDF15, GEMIN4, GFI1, GFOD1, GFRA3, GFUS, GHRHR, GHSR, GIMAP7, GJC1, GK, GLCCI1, GLIS2, GMEB2, GNG8, GNLY, GOLGA8A, GPC4, GPR12, GPR156, GPR25, GPR31, GPR45, GPR62, GPR84, GPT, GRB7, GSN, GYPB, GZMA, GZMH, GZMK, H2AC14, H2AC25, H2AC8, H2BC14, H2BC3, H2BC9, H3C12, H3C7, H4C13, H4C2, H4C3, HBZ, HES4, HGFAC, HIP1R, HMGCLL1, HMX2, HPSE, HRC, HRH2, HSF4, HSPA8, HSPB1, HTATSF1, HTR1B, IFI27, IFI44, IFI44L, IFI6, IFIT2, IFIT3, IFITM3, IFT38, IL17F, IL17RE, IL23A, IL32, IL7R, IL9R, IMP3, IMPG2, INA, INHBC, IRF2BP1, ISLR, ITGA2B, ITGA7, ITGB3, ITGB5, ITGB7, ITM2A, ITPR3, JAKMIP1, JAM2, JOSD2, KCNJ15, KCNK7, KCNN2, KCNN4, KCNQ3, KIF15, KIFC2, KIFC3, KLC2, KLF12, KLF14, KLHDC7A, KLHDC8A, KLK14, KLRB1, KLRG1, KREMEN1, KRT3, KRTAP4-12, KRTAP5-9, LALBA, LAMC3, LAP3, LARGE2, LCE3D, LCK, LCN2, LDHB, LEF1, LEPROTL1, LGALS3BP, LHB, LHFPL5, LHX1, LIG1, LILRB4, LIME1, LIMK2, LMO1, LRRC56, LSR, LTA, LTB, LTF, LY96, MAFF, MAGEA6, MAOB, MAP1LC3A, MAP4K1, MARCO, MCM3, MDK, MEF2D, MME, MMP28, MMP9, MMRN2, MOCS3, MOS, MPO, MRPS18B, MT1G, MT1H, MT1X, MVP, MYBPC2, MYEOV, MYL9, MYOG, MYOM2, NAT10, NCR3, NDUFV1, NEK7, NELL2, NKX2-3, NKX2-5, NOC3L, NOP53, NOS1, NOS3, NOVA2, NPBWR1, NPBWR2, NPC1L1, NPM1, NT5M, NTNG1, NUMBL, NXF3, NXPH4, NYX, OAS3, OCIAD2, OPLAH, OPN4, OR10A4, OR10H2, OR11A1, OR5L2, OR5V1, OR7E24, ORMDL3, OSM, OTOF, OTOS, OXER1, OXT, P2RX2, P2RX3, P2RY8, PACRG, PAK4, PANX3, PBX4, PCBP4, PCDHB13, PCDHB7, PCGF2, PCP4, PDLIM4, PDZD11, PEBP1, PERP, PGF, PHB2, PHETA1, PHETA2, PHOSPHO1, PI3, PIK3C2B, PIPOX, PJA1, PLA2G5, PLA2G6, PLCXD2, PLEK2, PLEKHA1, PLEKHG4, PLPP2, PLSCR1, PORCN, POU2AF1, PPBP, PPIH, PPL, PPP2R2B, PPP3CC, PRB4, PRF1, PRIMA1, PRKCQ, PROP1, PRRG4, PRRT1, PSG2, PSORS1C2, PSPN, PTCRA, PTGS1, PTK7, PTMA, PTMS, PTPRCAP, R3HDML, RAB13, RAI14, RANBP1, RAPSN, RARA, RARG, RASSF1, RBMS2, REEP1, RERG, RHCE, RHOH, RIMBP2, RNF126, RORA, RPA2, RPL10A, RPL14, RPL18, RPL23A, RPL3, RPL3L, RPS23, RPS4X, RPS4Y1, RPS6, RSAD2, RTBDN, RTN4RL2, RTP4, RUNX3, S100A12, S100A8, S100A9, S100B, SAMD3, SCARA3, SCARF1, SCGB1A1, SCGB3A2, SCRN2, SELP, SEMA4C, SERPINA6, SERPING1, SFI1, SH2D1A, SHARPIN, SHMT2, SIGLEC5, SIT1, SLC12A3, SLC16A11, SLC17A7, SLC22A12, SLC22A4, SLC30A1, SLC34A1, SLC34A3, SLC38A1, SLC5A2, SLC6A17, SLC6A18, SMARCD3, SMPD3, SMR3A, SOAT2, SOCS3, SORT1, SOX18, SPACA3, SPARC, SPATA20, SPDEF, SPINK2, SPINK7, SPMAP2, SSRP1, SSTR3, SSX3, STRN4, STX17, SV2A, TAAR2, TACR2, TAMALIN, TARP, TBC1D10C, TBKBP1, TBX21, TBXA2R, TCF7, TCL1A, TEAD1, TEAD3, TFF1, THEM5, THY1, TIAM1, TLCD1, TLR5, TMC5, TMEM40, TMEM42, TMEM52, TMEM63B, TMEM95, TNFAIP6, TNFAIP8, TNFRSF25, TNFSF10, TRAF5, TRAT1, TREML1, TRPM5, TRUB1, TSEN54, TSPAN3, TTC22, TTC9B, UBE2L6, UBL4A, UBL4B, UCKL1, UCN3, UGT2B15, UMOD, UPK3B, UTF1, VAMP5, VGF, VNN1, VPREB1, VSIG4, VWA1, WASF1, WDTC1, WFDC3, XCL1, XCR1, ZAP70, ZBTB4, ZDHHC11, ZDHHC5, ZDHHC8, ZNF205, ZNF268, ZNF418, ZNF550, ZNF573, ZNF574, ZNF592, ZNF683

Column: 41540_2017_5_MOESM5_ESM.xlsx-Sheet1-Unnamed_2
Caption: the commonly enriched biological processes across these DEGs have been provided in Supplementary Table **S1**  Supplementary Table 1
Genes (2116): A4GALT, ABCA1, ABCB4, ABCD4, ABI3BP, ABL2, ABR, ABRA, ACE2, ACOX2, ACSL1, ACTA2, ACVR1C, ACVR2A, ADAM10, ADAM11, ADAM2, ADAM30, ADAM8, ADAM9, ADAMTS1, ADAMTS19, ADAMTS4, ADAMTS6, ADAMTS9, ADAMTSL3, ADCY8, ADGRA2, ADGRG6, ADM, ADORA2B, ADORA3, AFF3, AFG2A, AGPAT3, AHR, AKAP4, AKR1A1, ALAS2, ALCAM, ALDH1A2, ALDH3A2, ALDH3B1, ALG1, ALG2, ALOX12, ALOXE3, ALPL, AMDHD2, AMELY, AMPD2, ANAPC7, ANG, ANGEL1, ANKDD1A, ANKH, ANKRD16, ANKRD29, ANKRD35, ANKRD50, ANKRD9, ANKS6, ANKZF1, ANPEP, AOC3, AP1G1, APAF1, APC2, APLP2, APOA1, APOBEC3A, APOBEC3B, APOC1, APOC2, APOC3, APOL4, APOL5, APOL6, APOM, AQP10, AQP7, AQP9, ARF6, ARFGEF2, ARFIP1, ARFIP2, ARHGAP30, ARHGAP8, ARID1B, ARID5A, ARID5B, ARL11, ARL14, ARL2, ARL4A, ARL5B, ARMC2, ARMC7, ARMCX1, ARMCX2, ARPC1B, ARSK, ASAH1, ASB10, ASB13, ASB16, ASB7, ASF1B, ASGR1, ASH1L, ASPH, ASRGL1, ATAD3B, ATE1, ATF3, ATF5, ATG9B, ATOH7, ATOH8, ATP10D, ATP1B1, ATP2B1, ATP5MC3, ATP5MK, ATP6V0D1, ATP8B3, ATPAF2, ATXN2L, ATXN7, AUTS2, AVIL, AVPI1, AVPR1B, AXIN1, AXL, B3GNT5, B3GNT6, B4GALT1, B4GALT6, BACE1, BARX2, BASP1, BBC3, BCAR3, BCAS1, BCL11B, BCL2, BCL2A1, BCL2L1, BCL3, BCL7B, BCORL1, BDKRB1, BET1, BFSP1, BICD1, BIK, BIRC5, BLNK, BMP2, BMP3, BMP7, BMPR1B, BOLA1, BRCA1, BRD8, BRINP3, BRPF1, BRS3, BRSK1, BTG3, BTN3A1, BTN3A2, BTNL2, BTNL9, BUB1, C1D, C1QB, C1QC, C1QTNF3, C3AR1, C4BPA, C4BPB, C5AR1, C6, CA6, CA9, CABLES2, CACNA2D3, CALCR, CALML3, CAMK2N1, CAPN1, CAPN12, CAPN13, CAPNS2, CARD8, CARD9, CASP1, CASP10, CASP5, CASZ1, CATSPER3, CAV1, CAV2, CAV3, CAVIN1, CBX1, CCDC191, CCDC51, CCDC60, CCDC63, CCDC9, CCHCR1, CCIN, CCKAR, CCL18, CCL2, CCL20, CCL22, CCL24, CCL7, CCL8, CCN1, CCNA1, CCNB1, CCNB2, CCNF, CCNH, CCNJ, CCNK, CCNT1, CCR1, CCR10, CCR2, CCR5, CCT5, CCT6B, CD151, CD1A, CD1D, CD1E, CD200R1, CD274, CD276, CD300LB, CD33, CD38, CD3E, CD44, CD47, CD5L, CD69, CD80, CD83, CD8A, CDADC1, CDC20, CDC25A, CDC27, CDCA2, CDCA3, CDCA4, CDCP1, CDH1, CDK5R2, CDK5RAP1, CDKN1C, CDS1, CDT1, CDYL2, CEACAM19, CEMIP, CENPA, CENPC, CENPE, CENPU, CEP126, CEP70, CEP76, CETN3, CFI, CHAC2, CHAF1A, CHCHD4, CHD1, CHD4, CHI3L2, CHID1, CHKA, CHM, CHMP5, CHN2, CHRAC1, CHRD, CHRDL2, CHST13, CHSY1, CIDEC, CISH, CITED1, CKAP5, CLCA4, CLCC1, CLCF1, CLCN3, CLDN15, CLDN17, CLDN5, CLEC10A, CLEC12A, CLEC14A, CLEC2D, CLEC4E, CLEC4F, CLEC5A, CLEC7A, CLIC6, CLN5, CLN8, CLTCL1, CMTM2, CMTM4, CMTM8, CNIH1, CNOT4, CNP, CNR1, CNTNAP4, COCH, COL11A2, COL16A1, COL17A1, COL1A1, COL22A1, COL4A3, COL4A4, COL5A1, COL6A1, COL7A1, COL9A2, COLEC12, COMT, COQ5, CORO1C, CORO7, COX11, COX15, COX6B2, CPA1, CPLX1, CPNE2, CPNE5, CPNE6, CPNE7, CPSF2, CPT1C, CPXCR1, CPXM2, CR1, CREB3L4, CREG2, CREM, CRIP2, CRIPT, CRISP2, CRISP3, CRISPLD2, CRLF1, CRLF2, CRTAM, CRTAP, CRTC1, CRY1, CRYBB2, CSDC2, CSF2, CSNK2A2, CSPG5, CST2, CST6, CSTF2T, CTDSP2, CTDSPL, CTLA4, CTNNAL1, CTNNBIP1, CTNS, CTRC, CTSD, CTTNBP2NL, CTXN1, CUBN, CUL3, CUZD1, CX3CR1, CXCL1, CXCL14, CXCL16, CXCL2, CXCL5, CXCL6, CXCL8, CXCR4, CYB5D1, CYBRD1, CYP17A1, CYP1A1, CYP21A2, CYP27B1, CYP2A6, CYP2A7, CYP2E1, CYP3A43, CYP4B1, CYP4F8, CYP51A1, CYP7A1, DACT1, DACT2, DAO, DAPK2, DARS2, DBH, DBNDD1, DBT, DCBLD2, DCLRE1B, DCT, DCTN6, DCUN1D3, DDIT3, DDN, DEFB1, DEFB118, DEFB123, DENND1B, DENND2C, DENND4A, DEPDC1B, DES, DEXI, DFFB, DGAT2, DGKE, DGKG, DHCR24, DHCR7, DHDH, DHFR, DHFR2, DHRS9, DIO3, DIP2A, DIP2C, DKKL1, DLC1, DLG5, DLL1, DMRTB1, DMXL2, DNAAF11, DNAJA3, DNAJB5, DNASE1, DNASE1L2, DNASE2, DNMT3A, DNTTIP2, DOK1, DOLPP1, DOT1L, DPAGT1, DPEP1, DPP10, DPP9, DPT, DPYS, DPYSL3, DPYSL4, DRC4, DSC1, DSC2, DSC3, DSG1, DSG3, DSG4, DTNA, DTX3L, DUSP16, DUSP2, DUSP3, DUSP4, DUSP7, DUSP8, DYNLL1, E2F7, EAF1, EBAG9, ECE2, ECEL1, ECHDC1, ECHDC3, ECM1, ECM2, EDA2R, EDEM3, EDN1, EDN2, EFHB, EFHD1, EFNA3, EGF, EGLN3, EGR3, EGR4, EHD3, EHD4, EHHADH, EIF2S2, ELAVL3, ELK3, ELK4, ELMO2, ELMOD2, ELOVL6, EMD, EME1, EME2, EMP1, EMX2, ENC1, ENTR1, EPDR1, EPHA1, EPHA4, EPHB4, EPN3, EPOR, EPS8L2, EPSTI1, ERBB2, ERBB3, ERCC4, EREG, ERF, ERN1, ERN2, ERRFI1, ESPL1, ESPN, ETF1, ETHE1, ETNK1, ETS2, ETV3, EXOSC3, EXTL2, EYA3, F13A1, F2RL1, F2RL3, F3, FA2H, FABP2, FABP4, FADD, FAM3D, FAM43A, FAM43B, FAM47C, FAM50B, FAM90A1, FANCE, FANCF, FANCM, FATE1, FBN1, FBXL13, FBXL14, FBXL2, FBXL20, FBXL8, FBXO36, FBXO40, FBXO46, FCHO2, FECH, FERD3L, FES, FEV, FFAR2, FGD4, FGF1, FGF6, FGF9, FGFBP1, FGFRL1, FHIT, FIGN, FKBP1B, FKBP2, FKBP4, FKBP5, FKBPL, FLCN, FMNL2, FMOD, FN1, FN3K, FNTA, FNTB, FOS, FOSB, FOSL1, FOSL2, FOXC1, FOXF1, FOXF2, FOXP2, FPGT, FRAT1, FRAT2, FREM1, FRMD5, FRS3, FSCN1, FSCN3, FSIP1, FSTL3, FUCA2, FUT4, FUT5, FUT7, FXYD3, FXYD6, FYRD1, FZD2, FZD6, G0S2, GAB1, GABARAPL1, GABRA4, GAD2, GADD45G, GADD45GIP1, GAL3ST3, GAL3ST4, GALK2, GARIN4, GAS2L3, GAS6, GATD1, GBA2, GBGT1, GBP4, GC, GCA, GCM1, GDAP1, GDAP1L1, GEM, GEMIN6, GET3, GFI1B, GFM2, GGT6, GHSR, GIMAP1, GIMAP2, GIMAP4, GIMAP5, GIMAP8, GJB2, GJB6, GKAP1, GLB1, GLCE, GLDC, GLI1, GLI3, GLIPR1, GLP1R, GLRX, GLT8D1, GMEB2, GML, GNA12, GNA13, GNA14, GNA15, GNAL, GNAQ, GNB3, GOLPH3L, GP2, GP9, GPBAR1, GPC4, GPC5, GPD1, GPHN, GPR107, GPR158, GPR176, GPR22, GPR26, GPR3, GPR34, GPR35, GPR50, GPR6, GPR82, GPR84, GPRASP2, GPRC5C, GPT, GPX3, GRAMD1C, GRHL3, GRIA2, GRIK4, GRIN2B, GRIN3A, GRIN3B, GRK3, GRM8, GRPR, GSTCD, GSTM1, GSTM5, GSTT1, GTF2E1, GTF2IRD1, GTF3C4, GUCA2A, GUCA2B, GUCY1A1, GUCY1A2, GUCY1B1, GYPE, GYS2, H1-0, H1-3, H2AC15, H2AC4, H2BC3, H3-4, H3C12, H4C1, H4C2, H4C6, H6PD, HAMP, HAND2, HAS1, HAS2, HASPIN, HAVCR2, HBB, HBD, HBEGF, HBQ1, HCN1, HCN3, HCN4, HCRTR1, HDAC8, HDGFL1, HDGFL3, HDHD5, HECW2, HEXIM2, HEY1, HEY2, HEYL, HFE, HHEX, HIBCH, HIF1A, HIP1R, HIPK3, HIRA, HIVEP1, HIVEP3, HK1, HLA-C, HLA-DRB1, HLA-DRB4, HMGB1, HMGCL, HMGCR, HMMR, HMOX2, HMX2, HOMER1, HOXA5, HOXA6, HOXA7, HOXB1, HOXB4, HOXB5, HOXB9, HOXC10, HPS3, HPSE2, HPX, HRH2, HRH3, HRK, HS3ST3A1, HS3ST4, HSD17B3, HSPA12B, HSPA1A, HSPB7, HSPBP1, HSPH1, HTR1D, HTR3A, HTR3C, HUS1, HYI, IBSP, ICAM1, ICMT, ICOSLG, ID1, IDH1, IER3, IFIT2, IFNAR1, IFNG, IFNGR2, IFT57, IGF1R, IGFBPL1, IGSF10, IGSF3, IL15, IL15RA, IL17C, IL17D, IL17F, IL17RB, IL1A, IL1B, IL1R1, IL1R2, IL1RAP, IL23A, IL27, IL2RA, IL2RG, IL36R, IL4I1, IL6, IL6R, IL6ST, IL9, IMPA2, INCENP, INHBA, INSIG1, INSL5, IQCE, IQSEC1, IRAG1, IRAK2, IRF2, IRF2BP2, IRF5, ITCH, ITGA10, ITGA2B, ITGA6, ITGA7, ITGAD, ITGB3, ITGB5, ITGB6, ITIH3, ITIH4, ITM2A, IVNS1ABP, JAKMIP2, JAML, JARID2, JCHAIN, JMY, JOSD1, JRK, KBTBD6, KBTBD7, KCNA3, KCNA7, KCNE3, KCNG2, KCNG3, KCNH4, KCNH8, KCNIP2, KCNJ16, KCNJ6, KCNK13, KCNK15, KCNK7, KCNN3, KCNQ1, KCNRG, KCTD12, KCTD15, KCTD3, KDR, KGD4, KHDRBS3, KHK, KIAA0319L, KIF13A, KIF19, KIF20A, KIF2C, KIFC1, KIN, KIR2DL4, KIR3DL3, KL, KLF12, KLF15, KLF17, KLF3, KLF4, KLF5, KLF7, KLHDC3, KLHDC7A, KLHDC8B, KLHL1, KLHL17, KLK1, KLK10, KLK2, KLKB1, KMT5C, KNG1, KPTN, KRT12, KRT13, KRT16, KRTAP4-7, KRTAP8-1, KRTAP9-4, KYAT1, LACTB2, LAMB1, LAMB3, LAMP3, LARS2, LAYN, LBH, LBP, LCE1B, LCE1E, LCMT2, LCOR, LDB1, LDB2, LELP1, LEMD1, LHFPL2, LILRA1, LIM2, LIMA1, LIMS3, LIN7A, LIN9, LIPC, LIPE, LIPF, LIPH, LIX1, LIX1L, LMAN2L, LMNA, LMO2, LONRF1, LONRF3, LOXL4, LPGAT1, LPIN3, LPL, LRFN3, LRFN4, LRFN5, LRIG1, LRP11, LRP2, LRP3, LRP5, LRRC1, LRRC18, LRRC20, LRRC25, LRRC32, LRRC34, LRRC39, LRRC4, LRRC8B, LRRFIP1, LRRK2, LRRTM1, LRRTM2, LSM11, LTF, LTK, LXN, LYL1, LYPD1, LYPD3, LYSMD2, LZIC, M6PR, MAB21L1, MAD1L1, MAEA, MAFB, MAFK, MAGEB18, MAGEB2, MAN1A2, MAN1C1, MAN2A1, MANEA, MANSC1, MAOB, MAP3K10, MAP3K8, MAP4K3, MAPK14, MAPK6, MAPK7, MAPKAPK2, MAPT, MARCKS, MARCKSL1, MAS1L, MASTL, MATN1, MATN3, MBNL3, MBTPS2, MCCC2, MCOLN1, MCOLN2, MCRS1, ME2, MED18, MEPE, MESP1, METRNL, MFAP4, MFAP5, MGAM, MGAT4A, MGP, MGST1, MIA, MICB, MID1IP1, MIPEP, MLF1, MLKL, MLLT3, MLYCD, MMACHC, MMP10, MMP11, MMP19, MMP24, MMP27, MMP9, MMUT, MN1, MNDA, MOGAT1, MOGAT2, MORC1, MORC2, MORN1, MORN3, MOS, MOSPD2, MPDZ, MPL, MRGPRX2, MRGPRX4, MRM1, MRPL17, MRPL52, MRPS34, MS4A2, MS4A6A, MS4A7, MSC, MSH4, MSI1, MSRB3, MT1E, MTERF2, MTF1, MTFR1, MTHFD1, MTNR1B, MUC13, MUC15, MUC20, MXD1, MYBPC3, MYCBP, MYCN, MYF6, MYH10, MYH14, MYH6, MYL11, MYL2, MYO1B, MYO3A, MYO3B, MYO7A, MYOD1, MYOM2, NAB1, NAB2, NAP1L5, NASP, NAT1, NAT8, NAV3, NBL1, NCBP1, NCKAP1, NCOA2, NCOR2, NDFIP1, NDFIP2, NDOR1, NDRG1, NDUFA8, NDUFB1, NDUFB5, NDUFV3, NECAP1, NEFH, NEK4, NEK7, NELL2, NEU4, NEURL1, NEUROD1, NEUROD4, NEUROG1, NEXN, NFATC4, NFE2, NFIL3, NFKB1, NFKB2, NFKBIE, NGFR, NHERF2, NHLH1, NHLH2, NID1, NINJ1, NKIRAS1, NKX3-1, NLN, NME4, NMNAT1, NMT1, NMUR1, NOAZFP, NOC4L, NOCT, NOG, NOTCH2, NOTCH3, NPAS1, NPAS2, NPDC1, NPFF, NPNT, NPR2, NPR3, NR2F6, NR4A2, NR4A3, NRGN, NRIP1, NRIP3, NRP2, NSG2, NT5DC2, NT5M, NTF3, NTHL1, NTN1, NTRK3, NTSR1, NUDCD1, NUDT11, NUDT16, NUDT18, NUDT6, NUP214, NUP37, NUP42, NVL, NXPH3, NXPH4, NYX, OAS1, OAS3, OASL, ODAD4, OGG1, OIP5, OLFM4, OLFML2B, OLIG3, OLR1, OMA1, OMD, ONECUT1, OPN3, OPRPN, OR10J1, OR1A2, OR2C1, OR4D2, OR51E2, OR7A17, ORM1, ORMDL2, OSBP2, OSBPL11, OSM, OXR1, OXT, P2RX4, P2RY1, P2RY10, P2RY13, P2RY4, PADI1, PADI3, PAFAH1B2, PAK1, PAK6, PALM, PANK1, PANX3, PAQR4, PAQR5, PAQR8, PARD6G, PARG, PARP15, PATJ, PAX4, PBK, PCBP3, PCGF2, PCGF3, PCK2, PCMT1, PCNA, PCP4, PCSK6, PCSK9, PCTP, PDAP1, PDCD1, PDE1B, PDE2A, PDE3A, PDE4D, PDGFA, PDHA2, PDIA2, PDIA3, PDIA5, PDIA6, PDK2, PDZK1IP1, PEG10, PER1, PEX3, PFKFB3, PFKFB4, PGAM1, PGAP1, PGBD2, PGGHG, PGLYRP2, PGLYRP4, PGM3, PGM5, PHACTR1, PHF1, PHF13, PHF23, PHF8, PHLDA1, PHLDA2, PHLDA3, PHLDB1, PHOX2B, PHTF1, PHYHIPL, PI16, PI3, PI4K2B, PIGA, PIGF, PIGR, PIGV, PIGW, PIM3, PINK1, PIP4P2, PIP5KL1, PIPOX, PITX1, PIWIL1, PIWIL4, PKIB, PKNOX2, PKP2, PLA1A, PLA2G12A, PLA2G2E, PLA2G2F, PLA2G4A, PLAC8, PLAG1, PLAU, PLAUR, PLCD3, PLCXD1, PLD1, PLD3, PLEK, PLEK2, PLEKHA4, PLEKHG1, PLEKHH2, PLEKHH3, PLK2, PLK3, PLOD2, PLPBP, PLPP3, PLPP6, PLPP7, PLSCR1, PLSCR2, PLSCR4, PLXNC1, PMPCA, PMVK, PNCK, PNPLA1, PNPLA5, PNPO, PODXL2, POLA2, POLD3, POLDIP3, POLR1A, POLR1F, POLR3H, POLR3K, POM121, POMC, PPAN, PPARD, PPARG, PPCDC, PPEF2, PPIF, PPIL4, PPM1D, PPM1E, PPM1G, PPM1J, PPM1K, PPM1L, PPP1R15B, PPP1R16B, PPP1R2C, PPP1R3D, PPP1R3F, PPP1R9B, PPRC1, PRAF2, PRAP1, PRB3, PRDM11, PRDM7, PRDM8, PRDX3, PRELP, PREPL, PRG2, PRICKLE1, PRKAR1A, PRKAR1B, PRKCD, PRM3, PRMT5, PRMT8, PROK1, PROKR2, PROM1, PROM2, PROS1, PRRG2, PRRG4, PRSS23, PSD2, PSEN2, PSG7, PSG9, PSMB5, PSMD12, PSORS1C2, PSPH, PSRC1, PTAFR, PTBP2, PTCD2, PTCRA, PTGDR, PTGDS, PTGES, PTGFR, PTGS1, PTP4A1, PTPN23, PTPN3, PTPN5, PTPRC, PTPRF, PTPRS, PTRH1, PTS, PTX3, PURG, PUS7, PUS7L, PXK, PXMP2, PXMP4, PXN, PXYLP1, PYCR2, PYGO1, PZP, RAB11B, RAB12, RAB20, RAB27A, RAB32, RAB3A, RAB3C, RAB3D, RAB7B, RAB9B, RABGEF1, RAD18, RAD23B, RAMP3, RANBP2, RAP2C, RAPGEF1, RAPGEF3, RAPH1, RASAL1, RASGEF1B, RASGRP4, RASL12, RASSF6, RAVER2, RB1, RBM11, RBM12B, RBM38, RBM41, RBM4B, RBMS2, RBP1, RBP2, RCC1L, RCCD1, RCOR1, REEP3, REG1B, REL, RELB, REXO1, RFLNB, RFX2, RGL1, RGN, RGS1, RGS11, RGS14, RGS16, RGS18, RGS22, RGS4, RGS5, RHBDD2, RHBDF1, RHOB, RHOT1, RHPN2, RIC1, RIC8B, RIDA, RIGI, RIN2, RIPK2, RLBP1, RLF, RLN2, RMI1, RNASE4, RNASEL, RNF10, RNF146, RNF152, RNF166, RNF180, RNF186, RNF20, RNF39, RNPEPL1, ROBO1, ROBO2, RPA4, RPGR, RPL10, RPP25, RPP40, RPS27L, RPS6KA6, RPUSD3, RRAD, RS1, RTEL1, RTL9, RTP3, RTP4, RUNDC1, RUNX2, RUNX3, RUSC2, S100A3, S100P, SAA4, SAG, SAMD1, SAMD14, SAMD4B, SAMD9L, SAMHD1, SAMSN1, SAP30, SART1, SATB2, SCAMP2, SCAMP3, SCARA5, SCCPDH, SCG5, SCGB3A2, SCGN, SCN9A, SCNN1D, SCNN1G, SCRN3, SCTR, SDC2, SDC4, SDCCAG8, SDS, SDSL, SEC14L3, SEC63, SEMA3C, SEMA3E, SEMA4G, SEMA7A, SENP6, SERINC5, SERPINA7, SERPINB10, SERPINB2, SERPINB5, SERPINB7, SERPINC1, SERPINE1, SERPINI2, SERTAD1, SFPQ, SFXN2, SGCA, SGCD, SGIP1, SGO1, SGPP1, SH3BGRL2, SH3BP5, SH3GL2, SHANK2, SHC4, SHE, SHF, SHH, SIGLEC11, SIGLEC6, SIPA1L3, SIRPB2, SIRPD, SIRT4, SIRT5, SIRT6, SIX4, SLA, SLAMF8, SLAMF9, SLC10A2, SLC11A2, SLC15A1, SLC15A2, SLC15A3, SLC16A6, SLC16A7, SLC17A1, SLC18A3, SLC22A5, SLC22A7, SLC22A8, SLC22A9, SLC23A3, SLC24A1, SLC24A2, SLC25A20, SLC25A22, SLC25A32, SLC26A9, SLC27A4, SLC27A6, SLC29A3, SLC2A11, SLC2A4, SLC30A6, SLC33A1, SLC33A2, SLC35A1, SLC35A5, SLC35B3, SLC35C1, SLC35E2B, SLC35E4, SLC36A4, SLC37A3, SLC38A12, SLC39A12, SLC39A14, SLC39A8, SLC39A9, SLC40A1, SLC41A2, SLC45A3, SLC4A1, SLC4A10, SLC5A9, SLC67A1, SLC6A12, SLC6A4, SLC6A5, SLC6A6, SLC6A9, SLC71A2, SLC7A1, SLC7A10, SLC7A5, SLC7A6OS, SLC9A5, SLC9A8, SLC9D1, SLCO2B1, SLCO4A1, SMAD3, SMAD7, SMARCA2, SMARCAL1, SMR3A, SNCA, SNTB2, SNX11, SNX14, SNX15, SNX27, SNX8, SNX9, SOCS3, SOCS6, SORCS2, SOS1, SOX1, SOX7, SP110, SPACA1, SPACA4, SPAG8, SPAG9, SPARC, SPATA19, SPATA3, SPATA9, SPATS2, SPCS3, SPHK1, SPINK1, SPINT1, SPMAP2, SPO11, SPOP, SPP1, SPR, SPRED1, SPRED2, SPRY2, SPRYD3, SPSB1, SPTBN4, SPTBN5, SPTLC2, SQLE, SRC, SRF, SRGAP1, SRMS, SSC4D, SSH1, SSTR4, ST6GALNAC3, ST8SIA3, ST8SIA5, STAC, STAG3, STARD4, STARD8, STEAP4, STIMATE, STK17A, STK17B, STK3, STMN2, STT3A, STX1A, SUCLA2, SUCLG1, SUGT1, SULT4A1, SV2B, SYN1, SYN2, SYNGAP1, SYNGR2, SYNJ1, SYNPO, SYT17, SYT5, SYTL4, SYTL5, TAAR5, TAAR8, TAAR9, TACSTD2, TAFA2, TAGAP, TALDO1, TAMALIN, TAPBPL, TAS2R16, TAS2R4, TAS2R5, TAS2R8, TBC1D1, TBC1D24, TBC1D7, TBL3, TBX10, TCAP, TCEAL3, TCEAL9, TCOF1, TCP11, TCP11L2, TERF2, TEX12, TEX14, TFAP2E, TFCP2, TFF3, TFRC, TGFA, TGM3, THAP10, THAP11, THAP4, THAP6, THAP7, THBD, THBS1, THPO, THSD4, THTPA, TIAM1, TICAM1, TIFA, TIGD7, TIMD4, TIMM13, TIMM8A, TIMP1, TINF2, TIPE2, TJP2, TJP3, TLCD1, TLCD3A, TLNRD1, TLR10, TLR2, TLR5, TLR7, TLR8, TM2D2, TM4SF1, TM6SF1, TM6SF2, TMCC1, TMCC2, TMEM101, TMEM102, TMEM107, TMEM119, TMEM31, TMEM35A, TMEM37, TMEM38A, TMEM38B, TMEM40, TMEM44, TMEM45A, TMEM45B, TMEM47, TMEM60, TMEM63A, TMEM69, TMEM79, TMEM86A, TMEM87B, TMEM88, TMEM98, TMLHE, TMOD3, TMT1A, TMT1B, TMTC4, TNF, TNFAIP3, TNFRSF12A, TNFRSF13C, TNFRSF17, TNFRSF21, TNFRSF4, TNFRSF9, TNFSF10, TNFSF13, TNFSF15, TNFSF18, TNFSF8, TNIP1, TNIP3, TNKS, TNKS2, TNNC2, TNNI2, TNNI3K, TNNT1, TOMM40L, TOR1AIP2, TP53, TP53I11, TPM4, TPSG1, TPST2, TRADD, TRAF2, TRAF3IP3, TRDN, TREH, TREM1, TREML1, TREML4, TRH, TRHR, TRIB1, TRIB3, TRIM14, TRIM2, TRIM35, TRIM40, TRIM42, TRIM46, TRIM48, TRIM5, TRIM6, TRIM63, TRIP13, TRNT1, TRPC5, TRPM3, TRPM8, TRPV4, TSC22D2, TSC22D3, TSC22D4, TSGA10, TSGA10IP, TSKS, TSN, TSPAN10, TSPAN15, TSPAN8, TSPAN9, TSPOAP1, TSPYL2, TST, TTC23, TTC7B, TTC9C, TTLL3, TTLL7, TTYH1, TTYH3, TUBB2A, TUBB6, TUBGCP5, TULP1, TUSC1, TXLNB, TYSND1, UBAP1, UBE2B, UBE2Z, UBTD1, UCN, UFM1, UGDH, UGT2A3, UGT3A1, UHMK1, UHRF1, ULBP1, UMPS, UNC5CL, UNC93A, UPB1, USF3, USP12, USP19, USP40, USP46, USP54, UTP20, VAC14, VAPA, VAPB, VASP, VCAM1, VEGFD, VENTX, VGF, VIT, VN1R2, VN1R4, VNN2, VPREB1, VPS35, VPS37B, VPS37C, VPS53, WASF3, WDR17, WDR25, WDR49, WDSUB1, WFDC6, WFDC8, WFS1, WHRN, WNT1, WNT10B, WNT11, WNT7B, WRNIP1, WWC1, WWC2, WWP1, XCL1, XKR8, XKRX, XRN2, YES1, YIF1B, YIPF4, YIPF5, YPEL2, YPEL4, ZBED3, ZBTB17, ZC3H10, ZC3H12A, ZDHHC11, ZDHHC16, ZDHHC18, ZFAND2A, ZFP2, ZFP64, ZFYVE19, ZFYVE28, ZIC3, ZIC4, ZKSCAN1, ZMAT5, ZMYM6, ZNF10, ZNF100, ZNF132, ZNF136, ZNF141, ZNF157, ZNF174, ZNF175, ZNF2, ZNF200, ZNF232, ZNF234, ZNF248, ZNF254, ZNF256, ZNF268, ZNF273, ZNF304, ZNF331, ZNF335, ZNF347, ZNF354B, ZNF404, ZNF407, ZNF420, ZNF425, ZNF449, ZNF468, ZNF471, ZNF484, ZNF503, ZNF517, ZNF540, ZNF544, ZNF548, ZNF554, ZNF555, ZNF556, ZNF567, ZNF571, ZNF577, ZNF582, ZNF585B, ZNF606, ZNF608, ZNF616, ZNF630, ZNF681, ZNF683, ZNF688, ZNF70, ZNF703, ZNF709, ZNF71, ZNF91, ZNF92, ZNFX1, ZNRF1, ZNRF2, ZSWIM3, ZW10
